Gene lists read by software from the paper's tables and supplementary files (Rummagene). Names were converted to human gene symbols, whatever the organism studied; row order is not kept.

Genes (9): CDH3 GREM1 L1TD1 PCNT PIWIL4 SIRAL2 TET2 TRIM4 TSHZ1
Column: 41598_2025_23397_MOESM3_ESM.xlsx-Sheet1-Unnamed_6

Paper: PMC12606336
